Paper: PMC10024392
Source: Rummagene, which extracts columns of genes from supplementary tables. Genes are given as human symbols even where the study used another organism, and not in the table's order.

Column: 13041_2023_Article_1018.nxml--Cluster1
Caption: during development. We first identified the target genes using the term “chloride transmembrane transport (GO:**1**)  Classification of GClTCGABRB2GLRA3GABRA1GABRA5GABRA4SLC12A5CLIC6GABRDGABRQ
Genes (5): SLC26A6, ANO8, ANO10, SLC12A9, GLRA2

Column: 13041_2023_Article_1018.nxml--Cluster4
Caption: during development. We first identified the target genes using the term “chloride transmembrane transport (GO:**1**)  Classification of GClTCGABRB2GLRA3GABRA1GABRA5GABRA4SLC12A5CLIC6GABRDGABRQ
Genes (5): GLRB, GABRB1, SLC4A8, ANO3, GABRA2

Column: 13041_2023_Article_1018.nxml--Cluster8
Caption: during development. We first identified the target genes using the term “chloride transmembrane transport (GO:**1**)  Classification of GClTCGABRB2GLRA3GABRA1GABRA5GABRA4SLC12A5CLIC6GABRDGABRQ
Genes (5): TTYH2, FXYD1, APOL1, SLC12A2, CLCA4

Column: 13041_2023_Article_1018.nxml--Cluster9
Caption: during development. We first identified the target genes using the term “chloride transmembrane transport (GO:**1**)  Classification of GClTCGABRB2GLRA3GABRA1GABRA5GABRA4SLC12A5CLIC6GABRDGABRQ
Genes (9): GABRB2, GABRA4, GABRQ, GABRA5, GABRD, SLC12A5, CLIC6, GABRA1, GLRA3

Column: 13041_2023_1018_MOESM4_ESM.xlsx-Sheet1-Additional_file_3_Table_S3_List_of_104_GClTC
Caption: Each cluster exhibited unique biological characteristics (Additional file 8: Fig. S1 and Additional file **4**)  Additional file 4: Table S4. The top 5 significant terms enriched from cluster 1 ~ 10
Genes (13): ANO7, CLCA2, CLCN3, CLCN1, SLC12A7, SLC18A1, CLDN4, CLCN7, CLCN6, SLC26A2, CLIC4, SLC5A1, SLC26A5

Column: 13041_2023_1018_MOESM4_ESM.xlsx-Sheet1-Unnamed_1
Caption: Each cluster exhibited unique biological characteristics (Additional file 8: Fig. S1 and Additional file **4**)  Additional file 4: Table S4. The top 5 significant terms enriched from cluster 1 ~ 10
Genes (13): GLRB, SLC12A3, SLC22A1, GABRB1, ANO5, GABRG2, CLCA1, ANO1, SLC12A8, ANO3, SLC12A2, SLC4A1, CASR

Column: 13041_2023_1018_MOESM4_ESM.xlsx-Sheet1-Unnamed_2
Caption: Each cluster exhibited unique biological characteristics (Additional file 8: Fig. S1 and Additional file **4**)  Additional file 4: Table S4. The top 5 significant terms enriched from cluster 1 ~ 10
Genes (13): NMUR2, TTYH3, CLIC6, SLC12A4, SLC4A8, GABRR3, CLCA4, CLCC1, CLIC2, SLC26A8, SLC12A1, CLIC5, ANO4

Column: 13041_2023_1018_MOESM4_ESM.xlsx-Sheet1-Unnamed_3
Caption: Each cluster exhibited unique biological characteristics (Additional file 8: Fig. S1 and Additional file **4**)  Additional file 4: Table S4. The top 5 significant terms enriched from cluster 1 ~ 10
Genes (13): SLC1A4, SLC6A4, ANO2, SLC1A3, SLC1A1, SLC12A5, SLC26A3, ANO6, GABRA5, GLRA3, BEST2, BEST4, TTYH1

Column: 13041_2023_1018_MOESM4_ESM.xlsx-Sheet1-Unnamed_4
Caption: Each cluster exhibited unique biological characteristics (Additional file 8: Fig. S1 and Additional file **4**)  Additional file 4: Table S4. The top 5 significant terms enriched from cluster 1 ~ 10
Genes (13): GLRA1, GABRP, GABRA3, CLCN2, SLC18A2, CLIC1, CLCN5, CLCN4, GABRG3, BSND, GLRA2, SLC26A7, FXYD1

Column: 13041_2023_1018_MOESM4_ESM.xlsx-Sheet1-Unnamed_5
Caption: Each cluster exhibited unique biological characteristics (Additional file 8: Fig. S1 and Additional file **4**)  Additional file 4: Table S4. The top 5 significant terms enriched from cluster 1 ~ 10
Genes (13): CFTR, GABRA1, SLC26A6, SLC12A9, CLDN17, GABRQ, CLCNKA, SLC6A3, TTYH2, GABRA4, CLCNKB, ANO10, GABRE

Column: 13041_2023_1018_MOESM4_ESM.xlsx-Sheet1-Unnamed_6
Caption: Each cluster exhibited unique biological characteristics (Additional file 8: Fig. S1 and Additional file **4**)  Additional file 4: Table S4. The top 5 significant terms enriched from cluster 1 ~ 10
Genes (13): GABRG1, SLC26A9, ANO8, BEST1, LRRC8A, PACC1, SLC6A2, GABRR1, GABRD, GABRR2, GABRB3, APOL1, BEST3

Column: 13041_2023_1018_MOESM4_ESM.xlsx-Sheet1-Unnamed_7
Caption: Each cluster exhibited unique biological characteristics (Additional file 8: Fig. S1 and Additional file **4**)  Additional file 4: Table S4. The top 5 significant terms enriched from cluster 1 ~ 10
Genes (11): SLC12A6, GABRB2, SLC26A4, FXYD3, GABRA6, SLC6A1, CLIC3, GABRA2, ANO9, PCYOX1, SLC26A1
